Gene lists read by software from the paper's tables and supplementary files (Rummagene). Names were converted to human gene symbols, whatever the organism studied; row order is not kept.

Genes (98): CCBE1 RPS23 RPL8 CALM2 RPS20 RACK1 PTN HNRNPA1 BGN ASPN NTF3 RPL18 SLITRK6 SSR2 RPL6 RPL23 EEF1B2 AGTR1 LAPTM4A CXCL12 RPL35A OSTC HGF CIRBP RPL5 RPL14 C12orf57 RAMP1 RPL13A RPS7 RPS24 LRRC17 ACTG1 SEPTIN11 RPL27 OLFML3 RPL10A H3-3A RPS16 RPS8 RPL29 COL6A3 DLK1 COLEC11 COLEC10 EIF3F VIM PCDH9 NGFR EEF2 IGF2 RPL37A CTSC BCHE RPL4 RPL24 RBP1 IRF1 PRDX2 RPLP0 PELO SEPTIN7 POSTN RPL30 RPL10 NID2 RPS3A PLAT EEF1A1 RPL18A ITM2C RPS17 DIO3 RPS12 NACA MFAP4 FAM178B HS3ST3B1 EFEMP2 MAP1LC3A DCN MASP1 RPSA TNFRSF11B RPL13 CLEC11A RPL15 ECM1 SPARC NPM1 RPL7A GGT5 RPL23A CCL2 RPS5 RPL11 SLC25A6 RPL9
Column: EMS151900-supplement-Figure_2_Source_Data.xlsx-Stellate_stage-specific_DEG-Unnamed_5

Genes (93): ENPEP CD44 FLNA S100A6 SLIT3 MCAM CAMK2N1 PTP4A3 SOD3 C1QTNF1 CRYAB HES4 FN1 PDGFA CEBPD COL18A1 JAG1 IGFBP4 MT-ND2 FBLIM1 MRGPRF LAMB2 FOSL2 EFHD1 TPM2 GAS6 TBX2 MAP1B AAK1 ADAMTS4 NR4A1 ITGA7 SLC7A2 TINAGL1 SYNPO ADAMTS1 SELENOM TIMP3 CAVIN1 CLMN MT-CYB SERPING1 LGALS3 CRIP1 MGP MT-ATP6 MFGE8 TPPP3 RCAN2 ACTA2 COXFA4L2 CD9 NNMT TAGLN CEBPB EBF1 SPARCL1 GSN IRAG1 ADIRF IGFBP5 KLF9 LAMA5 MT-CO3 VIPR2 FADS3 TYMP RHOB ID4 PDK4 APOE NOTCH3 MYH11 WFDC1 PCSK7 CRISPLD2 HSPB1 C11orf96 ZFHX3 JUND GADD45B MYL9 MT-ND3 RRAD AOPEP LMOD1 YBX3 LHFPL6 NFASC ADCY3 MT-ND1 MT-CO2 PHLDA2
Column: EMS151900-supplement-Figure_2_Source_Data.xlsx-Stellate_stage-specific_DEG-Unnamed_10

Genes (589): SH3BP5 C8orf58 PLK2 P2RX4 INSR TMEM44 TCEAL3 TMEM248 HDGF THSD7A PPM1F ASB9 B3GALT6 LMNB1 ATP5F1D FABP1 SRSF9 NPL KDR RXRG PBK BCL7C CDKN3 NENF MAP3K11 TIE1 CDC34 MFNG YWHAH HMGN5 PECAM1 CDK9 FOXF1 PGP CDV3 SNX18 C2CD4B SH3TC1 IQGAP2 SAMSN1 NOTCH4 CYGB MSRA PIM3 CHCHD10 TPX2 UBE2T HES1 TM4SF18 F8 KIF1C TPRKB EHD3 USF2 LMO2 NMRK1 MAP7D1 BASP1 CLEC2B BTNL9 RALB ZNF414 MAPK1 VPS26B DIXDC1 EGFL7 CALCRL SEMA6A KTN1 AIF1 NRN1 CDC42EP2 BAALC BCOR UBN1 NR2F6 PPP1R35 PSEN2 ANXA2 OIT3 TRIOBP KHDRBS1 APOLD1 DYSF HHEX CENPN SOX7 SMAD6 PSIP1 USP18 NOSTRIN CMTM8 FRMD4B PLEKHG1 VAMP8 RFLNB INTS3 NCKAP5 RAB4B POFUT4 PCBP1 GCLM MMP15 SCARF1 CLTB GRAMD1A TP53I11 ICA1 FAM43A TSPAN7 CFLAR HOXB4 FAM50A BRI3 TMEM255B C1QB UBE2M KHDRBS3 ADGRF5 ARHGAP28 CCDC34 ACKR5 UPP1 ABRACL NES SSBP4 SPC25 CDK17 STAB2 SPINK1 ACSM3 RRP36 RIDA SNCG CLEC1B PURA CCNB2 ZNF467 TCN2 NUDT3 BLOC1S4 CCL23 BIRC5 TNFAIP1 NTAN1 CARHSP1 SMAGP MKI67 MTSS1 RRM2 VAMP5 AFG3L2 CCDC50 RPP25 MAD2L1 CISD3 ANTKMT ZCCHC3 BACE2 ELAVL1 FAR2 CARD8 SNX8 TFDP1 AURKA NTS LYVE1 SKAP2 H2AC6 SLC25A1 PXN NYNRIN PROCR ARHGAP23 CDH5 MGST2 ERO1A IPO11 GASK1B CD40 ADAM15 BAMBI CD93 SMAD7 TYMS KLF3 TPGS1 NT5E MAN1C1 WWTR1 IGFBP2 EMCN GRAP IGFBP4 GCA GNB1 FOSL2 EBPL ABI3 SRGAP1 SH3BP2 DAZAP1 ECI1 OLFM1 C2orf76 HPGD FGF23 GSDMD LAPTM5 ARMC10 ERG MAF LYSMD2 HRAS GJA4 LIMCH1 RNASE1 SNN PLVAP CLEC14A PPP2CB VANGL1 DUSP1 RASGRP3 ZNF160 FJX1 DGKZ GLI4 DEAF1 CD200R1 DLL4 TK1 CRACR2B F2RL2 TRIM47 CREG1 ANKRD37 OCIAD2 MS4A6A PTPRB MAP4K2 NETO2 FZD4 FUT1 UBALD2 ACBD3 EXOC6 PINK1 BRD7 CXXC5 CFP ACP5 SLC7A8 FYN FAM89B SH2B3 TACC3 AURKB NRP2 CKAP2 OAF UBE2C CD14 TINAGL1 CDK1 CAVIN2 PCLAF TBC1D4 MARCHF2 REPIN1 GSPT1 TIMP3 ZFAND3 PLPP3 DDIT4 ANKLE2 TOMM40 TEK GIMAP7 ESAM TSPO TGFBR2 CISD1 GTSE1 S1PR1 CDT1 PALM ACKR3 SRM GNA14 PXMP2 FLT4 INPP1 HIC1 HIPK2 ABCG1 STIM2 WIPI2 COTL1 INIP GIMAP6 RENBP RAD51AP1 MID1 CALHM6 BID TRAPPC6A CPNE2 NEDD9 ROBO4 ARRDC3 SLC7A7 EPHB4 NPDC1 MYCT1 DGKE RAC1 SH3GL1 VASH1 ICAM2 IER5L CAV1 RAP2B ITPRIP EXOC3L2 PLXND1 ZNF521 CD320 PDE4B UBE2R2 TM4SF1 CBX2 DEXI PTPRA COPRS HEBP2 F2R APLNR ABHD6 GMFG PTOV1 GALE JUP CENPK PCDH12 NPR1 CCNB1 REEP1 FCER1G HAPLN1 GTPBP6 PRKCH STAB1 EGLN1 BCL7B PCDH17 FBXL7 ANGPTL6 THSD1 RALGAPA2 IRF2BP2 EFNA1 CCDC167 TUBA4A EFNB2 CXCL16 ZWINT TOP2A ZFP36L2 CENPM IL16 TMPO SLC44A1 PEA15 S100A16 CLEC4M TIAM1 EML1 PNMA1 AP1S2 MCMBP RBM15B NUDT14 ARHGAP29 TSR3 CD34 HMOX1 KLHL4 UQCC5 RNF139 PDCD7 NUSAP1 NHERF2 SIAH2 AP1B1 EVL STC1 CEBPB TMCC3 CENPF MAP2K2 PKN1 SAP30 ENTPD1 LRMDA PDCD2 HES4 PLK4 EDN1 LAMP1 DUSP3 SPPL3 AFDN ORAI1 CCM2 SOX18 SNX2 TMEM203 TMEM88 DHCR24 FAM167B BEX1 GIMAP8 TMEM37 VSNL1 ELK3 EXOC3L1 SDF4 JCAD MCUR1 CRLS1 PLEKHO1 ZMIZ1 SIPA1 PPP1R14B GNB2 ST6GAL1 EGLN3 FGD5 RNF187 BHLHE40 LYN THAP11 RSPO3 CHST7 CYYR1 HPCAL1 LHX2 GIMAP1 YPEL3 SOX17 DOCK6 SOX12 IL33 LDB2 PPIF GBP4 NLRP1 H1-10 GATA4 AVPI1 MYBL2 GSTA1 MMRN2 RAMP2 NOS3 MRC1 MIX23 GDPD5 EXOSC6 NDN OPN3 FLRT2 DUSP5 AFAP1L1 A2M ATP8A1 CTNNBIP1 RBP5 QKI MT1M HSD17B14 RASIP1 IGDCC3 HSPG2 PTPRE GATM PDE2A FDX1 TAF10 GLRX5 SNRK PARP4 CTCF NRAS PIGX C1QA NR5A2 FEZ1 SHANK3 CITED2 ASGR1 AKAP19 H1-2 ALYREF ANXA4 GNG11 FAM107B RMI2 MXD4 SFRP1 PDK1 ZNF618 MCAM AP3D1 SVIP GOSR2 CEBPD KLHL5 PTMS TGM2 RHOU LPAR6 KANK3 LGMN AKR1B1 ADGRL4 TLE3 CPM WIPF2 ARHGEF7 SAC3D1 TRIM24 LRRC47 GIMAP4 FCN2 PLAAT3 TMEM259 DIPK1B HIBCH HERC1 NINJ1 DUSP12 CDC42EP5 PRCP TPST2 KIF26A DAB2 TFPI2 UBE2Q1 HEG1 EEIG1 HOMER3 MYZAP BMPER RB1 PARP1 TSPAN18 ODC1 SAV1 SHE MMRN1 ITGA5 ST3GAL6 LYL1 FCN3 SCD RAP2A NRG1 APOM TLNRD1 ELF1 CNOT6L HMGA2 DUSP9 CETP FLT1 CCNA2 CLDN5 AMHR2 ANGPTL4 LRIG3 CRHBP FOXO1 B4GALT5 GFER PVALB HOXA5 ARRB2
Column: EMS151900-supplement-Figure_2_Source_Data.xlsx-Stellate_pairwise_DEG-Local_pairwise_DEG_analyses

Genes (124): GJA1 NCALD ANGPTL1 IGFBP6 FILIP1L CCL2 SDC2 ELN ENPP2 PLSCR4 MBP OGN RAMP1 ANGPTL2 TCF21 RGS2 SLC25A25 IRF1 POSTN GBP1 TAGLN CISH SRPX2 ZFP36 NFKBIZ LUM IFITM1 FAM110B NTF3 SOCS3 FOSB C1R PTGIR C1S HGF ANTXR1 CARD16 DKK1 FOS RGS16 SYTL2 TENT5A MYADM CCN1 CSRNP1 SMIM3 GUCY1B1 SLITRK6 GLT8D2 ATF3 ARID5B PRSS35 VASN ADAMTS2 PDLIM3 TCEAL7 HOPX BTG2 GADD45B STEAP4 RND3 PTGIS C1orf198 LITAF VCAN ISLR TTLL11 BMERB1 LGALS3BP CFH HNRNPA1L2 NUPR1 PLEKHA4 IER3 ITGA4 ASPN MYC HRC PLXDC2 FKBP11 TLCD4 LRP1 KDELR3 FAM178B MATN2 ICAM1 FMOD AGTR1 ABCA8 GUCY1A2 SYNGR1 CAVIN3 KLF4 G0S2 MGP CDKN1A CNTN4 SPON2 SERTAD1 SEPTIN4 RERG QSOX1 PLAT SPARCL1 MYLK TGFBI GEM ANXA1 CCBE1 CRISPLD2 HSPA2 JUNB PLAC9 OLFML1 TNFRSF11B IGFBP5 S100A4 FXYD1 IFRD1 SERPINF1 ARHGAP15 PPP1R15A PLPP1 FBLN5
Column: EMS151900-supplement-Figure_2_Source_Data.xlsx-Stellate_pairwise_DEG-Unnamed_6

Genes (556): MRPL13 MRPL43 DONSON ECM1 MT1H LOXL2 CACUL1 DPH5 RTCB EPHA4 CA12 NONO MCRIP1 TMEM98 PTH1R SUCLA2 ST3GAL4 ANK3 UBE2L6 UROS FH RPA2 PSMB7 PEX2 MAGED1 MARCKSL1 MED28 ITM2A SNAI2 CYREN MRPL10 PAFAH1B3 ALDH9A1 POLR2G SMYD2 ST6GALNAC3 ING4 SUPT4H1 TIMM22 CNTN4 ROGDI GNG2 LAPTM4B APOH MEX3A HS3ST3B1 LETMD1 HLX PRDX4 TMEM39B ALB HMBS CCL2 BCAT1 EXTL2 POLR2C RPUSD3 ERG28 HACD3 SELENOH CIRBP NT5C3B SPATC1L HNRNPA1 TRAP1 TMEM9 SPRY1 COL6A3 ZNF32 GSS PHGDH CCT8 PSMB2 CDK4 SVBP TMEM218 ACTL6A LDB2 SLC27A3 DAP3 TNFRSF11B EIF3F CD302 COA3 CALU SEMA5A YIF1B MDK KCNJ8 FKBP7 AGTR1 PLXDC2 HMGN1 MRPL16 RSPO3 PTPRN2 UQCRFS1 CETP SAE1 TSHZ2 CLNS1A F2R MPHOSPH10 ITGA8 PPIL1 SNW1 CCDC28B STMP1 ILF2 BMP4 MCTS1 ITGA9 PGLS EIF3L ISOC1 NOB1 SHISA2 EDNRB EIF4E2 LRAT NIPSNAP1 FCGRT MAGEH1 CMAS LSM4 RXRG PMF1 GSTA4 AMBP OLFML1 CNRIP1 GLT8D2 MRPS2 CNPY4 PELO PLOD1 ASPN SNRNP40 GLB1 MGMT COLEC11 APMAP MRPS7 LRRFIP2 IFITM10 STING1 RNF7 EFNB3 ISCA2 MRPL17 B4GALT3 COLEC10 RAMP2 HMBOX1 CFAP20 UBAC2 DMAC1 PUF60 HIF3A POLR2E GYG1 POLR3D TMEM106C ZNF22 RAB34 EFEMP2 LYPLA2 RBP4 MRPL48 ENO1 DCTPP1 TAF11 CIAPIN1 PPBP LTA4H NDUFA9 PAG1 COPS6 MLLT11 MRPL37 ATP5PO TMX2 PLAT BDH2 CIBAR1 NTF3 PTTG1 MANF APLNR PYCARD NGFR SVIL SRP9 IMPDH2 APEX1 CXCL12 RECK MRPS9 UQCRC2 MFAP2 NECAP2 CCT7 FREM1 PPIL4 GGT5 BCHE ACBD6 IRF2 ALKBH7 MPC1 RBM3 VBP1 FABP1 EIF3E MRPL44 MRPS6 CHCHD3 DLK1 CRMP1 FAM178B SEC13 COMMD8 LY6E GMFG TAX1BP3 MASP1 CYBA SMIM1 CDCA7L CCBE1 NDUFB5 TIMM17B TMEM141 MAP1LC3A ANGPTL6 SRI PYCR1 RERG KDELR1 POSTN HLA-DPB1 SNRNP25 SFRP1 MARCKS CADM1 MRPL51 ADAMTS7 MRPS18B MFAP4 ATP5F1A RALB SLITRK6 NDUFS4 LRRN3 BRK1 AHCY IMMT USP18 PROM1 SHMT2 TMEM223 ROBO2 CLTA PCDH18 BCCIP RPS5 CNIH1 EHBP1 GPM6B TMEM185A RELN ADAMTS12 EFNB1 IP6K2 OXR1 PIGU RAP1A OLFML3 MYO6 TIMM13 URM1 NDUFA10 MRPL45 ICAM1 KCNH2 LIFR DNAJB9 SSRP1 PPIH TCEAL8 GALK1 CCNB1IP1 ADGRL2 PAMR1 APH1A TOMM22 EIF3H EBP PRMT1 WDR18 MCM7 PQBP1 PARVB JAGN1 PCDH9 PJA1 RAMP1 ESD CIAO2A PLEKHJ1 OSTC GSTM5 CD320 CNPY3 FXYD6 MRPS23 SEPTIN11 TMED1 TLCD4 SEMA6D IDI1 EMP3 DNASE1L3 FSCN1 COX7A2L TRAF4 QPRT PAICS LHX2 SNRPC ACAT1 BFAR ERI3 DACH1 IFT52 SYT1 PEG3 CCDC32 GPC6 PTN ECI2 HOXB5 DDX56 CDC123 PIGS PSMA4 GTF2B RAB38 TMEM204 ADIPOR1 NSG1 MRPS22 SUCLG1 TLN2 CHID1 PXMP2 EGFL7 HMCN1 ABCA8 VPS28 HHIP SSR3 NSMCE2 DUSP6 STOML2 PLIN3 TCIM IDH3B INKA1 GNAI3 RCN1 TSPAN6 TSNAX HK1 IL11RA MDH2 ARMCX6 COPS4 CAMK4 PDHB PTRHD1 FAM229B DDX49 HPF1 IFTAP KANK1 DTD1 UBE2E3 RBP1 EIF3M RPSA MDFI NFYC DGCR6L TXNL1 NIP7 ARL6IP6 CMTM3 EXOSC8 AIF1 STMN1 MTF2 PHB1 PUDP CKS1B LRRC17 CNKSR3 HOPX GPR183 PRAF2 CCDC90B NUDT16L1 CTSC POLE4 ALPL DGUOK PGRMC1 DRG1 TPRKB ITGAE MAGED2 LDHB APOC3 PDHA1 FERMT2 COMMD9 PIP4P2 NID2 BEX4 NR1H4 TTR RPIA PRSS35 GEMIN7 BOD1 IGF2 PLD3 NREP HGF CCDC68 MAL2 SSR2 MYDGF ADH5 PRXL2A FADS2 CENPW NTHL1 HYAL2 NCALD TALDO1 CDH2 CLEC11A PGK1 SULT1C4 FBXL12 ADAMTS13 SNRPE SNRPD1 NPR3 DSEL DIO3 TXNDC12 CTNNBL1 IGF2BP2 LSM2 GRHPR G6PC3 ST6GAL2 CKS2 ITGA4 GPX7 B3GALT2 CYRIB MACROH2A2 AHSG ZNHIT3 FUNDC2 SMARCA2 LIMD2 SIGMAR1 SEC11A FBL SORD MT1G NPM3 HMGA1 UNC5B CCT4 COPZ1 MED8 PTGR1 MPST APOA2 FHL3 PFN2 RAB4A DHRS3 POLR3GL PRDX6 TRIB2 CXCL14 EIF3D SEPTIN9 DSG2 FGFR2 ACP2 MRPS18A DAD1 ADSL C5orf15 NPM1 PRDX2 ITM2C FCN3 TMEM101 NR2F1 NOSIP MRPS35 KRT18 NME1 NEO1 OXA1L MPDU1 APOA1 TSR2 IDH2 KLHDC3 XPNPEP1 MEST TUSC3 PCLAF DBN1 SF3B4 BLVRB PDIA6 IGFBP3 PF4 COL25A1 PHB2 PTGIS METTL9 PGD TUBB ALDH2 UROD AFP PDZD11 NIT2 PSMB5 HARS1 C1orf21 EIF3K TMEM222 GDI2 GAR1
Column: EMS151900-supplement-Figure_2_Source_Data.xlsx-Stellate_pairwise_DEG-Unnamed_12

Genes (443): IL32 ZFHX3 SNX9 NGF RHOQ PI15 TM4SF1 CCDC144A RASSF4 TP53I11 KIAA0040 KRT19 TCEAL3 FOXC2 PDE3A CRYAB GBP2 MCAM CACNA1H F3 CLSTN2 PURA FLNA PDPN UTRN ADIRF BCL6 DGKH NFKBIZ ARHGEF7 PLXND1 FAM50A LMOD1 CGA VPS13D TNFRSF12A SPECC1 HEY2 NUPR1 EFEMP1 S100A6 NHSL2 CNN1 MYO9B TBC1D2B IGFBP4 B3GNT2 JAG1 AKAP1 MGP CAVIN1 TNRC6A MPRIP REV3L VIPR2 LHFPL6 DST DMWD ADAMTS4 CLDN4 ENAH GOLGA8B CDH11 ADCY3 CACNA1C LPP KCNMB1 LAIR2 KRT7 SDF4 ATP2B4 EGFL6 RASL12 KAT6A HLA-F IDS FN1 CTSZ AEBP1 SYNPO2 KCNE4 ELF3 PRKG1 ADAP2 PNRC1 SSTR2 IQGAP1 WFDC1 COX17 ADAMTS1 MAP7D1 NTRK3 NDUFA7 MT-ND6 GJC1 TNS1 NPTN PMEPA1 STAT6 HSPG2 HNRNPL HEBP2 ENPEP C2CD2 A2M LGALS3 TOB1 COL18A1 SPARCL1 CDK18 SIAH2 MBNL2 LTBP3 ANXA1 CEBPB SELENOM FADS3 CD9 PLCE1 SUN2 ADH1B DEFB1 LAMC1 AAK1 KCNK17 HES4 COX4I2 HIGD1B WNT6 ZFAND3 R3HDM2 SORBS2 MBNL1 FILIP1L ACSS1 ADAMTS10 CSF1 PROCR TPPP3 ADRA2A RNF213 YPEL3 MAFG ACTA2 ARHGAP17 NOTCH3 SOD3 PDE4C MAP3K7CL RALGAPA1 ADAM9 C1S NR4A1 PPP1R12C CHD3 AGT RASD1 MEF2D TIMP3 LAMB2 PLCG2 LZTS1 RGS5 VSIR C7 FBLIM1 MAP3K8 NR4A2 SYNPO ARHGAP10 HEYL H1-10 HSD17B2 CRISPLD2 FOSL2 APOD CLIP1 PILRB NDRG1 NOL3 CLTB PDE10A SOD2 ZBTB16 BCL9L SIK1 IER5 ITGA7 CES1 PBXIP1 MYOCD CPEB4 WTIP KCNC4 PLN MT1M ITGB5 MKNK2 EXOC1 PPM1A NRARP FRY RBP7 C3 PDK4 IRAG1 SLC7A2 POLD4 GPRC5A GSN GJA4 ENPP1 TBX2 SERPINE1 LGI4 CLMN PERP HSPB2 CFD RC3H1 LDB3 OSMR SMARCD3 DGKD FAM89B IFI27 DMPK CIMAP1B DEPP1 ARHGAP1 ECHDC2 KLF2 MSRB3 MFGE8 DUSP1 AOC3 MAPRE2 EP300 CX3CL1 NEXN JUND FSTL3 GDF15 PTGDS C11orf96 CDKN1A EFHD1 SAMHD1 ARMC10 XRRA1 CEBPD MGLL TLE4 INSR SH3KBP1 OLFML2A ZFP36L2 CSPG4 CSRP2 PTPRF PTP4A3 CXCL8 BAG3 FABP4 MYH11 NET1 ARID5A PKD1 BRD7 ID4 DOCK5 ROCK2 RRAD NBPF19 MVP SMOC2 RCAN2 EBF1 COL15A1 LAMA3 TSPYL2 PHLDA2 CBFA2T3 RBM6 COXFA4L2 PRG2 MICU3 PALLD HSPB8 SPP1 RGS11 MTCL2 YAP1 ATP2A2 BAMBI ITGA3 LPGAT1 PLA2G2A CCDC102B KLHL23 IMPA2 MXD4 NFATC4 GRIP2 ANKRD29 APOE PTPRA NNMT GLIPR1 TYMP NRIP2 KLF9 ANO6 ERRFI1 HOXB4 SUSD6 CYSTM1 HEXIM1 APBB2 TTLL7 CRIM1 CD44 HIPK2 MAP3K2 PLXDC1 IL6R PPP1R14B RHOB RERGL NUDT4 FBXO32 FAT1 PLEKHA2 PPP1R12B PACSIN2 ZMIZ1 TNFAIP2 AOPEP ASAP2 HRH2 CDH6 PTMS PLEKHH3 CDV3 GPR20 EFNA1 SAA1 PHLDB1 FAM241A PPM1L CHCHD10 LIMS2 CLU INF2 LURAP1L INMT PARM1 MRGPRF CD55 PCDH1 PLEC NCK2 MAGI1 C1QTNF1 RAB21 SDC4 BHLHE40 CABP1 SIPA1L2 CSH1 GPRC5C HSPA6 FRZB PCSK7 YPEL2 SLCO3A1 NENF RAP2A IER5L AMFR PLA2G5 SUSD2 SYNE1 IGFBP5 CBX6 MAP1A BCAM CDKN2C TAGLN PIM3 HP MT-ATP8 SLMAP CHRD ADGRF5 COX7A1 RAB23 ACTN1 CRIP1 HIP1 A1BG PDGFA RUFY3 FOXS1 RNF152 HOOK2 RGL3 YBX3 ATL3 SGCA PLP2 CFLAR AQP1 B3GALNT2 TRIB1 INAFM1 BRI3 ESYT2 ZBTB20 LAMA5 APOL6 PHLDB2 TINAGL1 ARHGAP29 NFASC CPE ZBTB7A SNCG NIBAN1 SLIT3 MAP1B MICAL1 KLF4 MAFF GAS6 SETBP1 ITPR1 FLT1 CAMK2N1 PDLIM3 FOXF1 NHS ANXA4
Column: EMS151900-supplement-Figure_2_Source_Data.xlsx-Stellate_pairwise_DEG-Unnamed_18

Genes (97): C8orf58 ANXA2 PLVAP MTFP1 ARLN MORF4L2 PLIN2 PPIA DUSP6 RPS4X USP11 HSPA1B ANKRD37 UBC VAPA PGAM1 FOSL2 S100A16 SLC16A3 SAMSN1 SMTN ENO1 CDC42EP1 MIF ACTG1 GNAI3 CCL2 FLT1 CTSL VEGFA KDR STC1 BEX3 ATP5F1B APOA2 INSIG2 STMN1 PFN1 FGFR1 THBS1 ACTB CRHBP HNRNPDL TMEM88 EGLN3 PKM JMJD6 OIT3 H1-0 FGF23 HSPA6 LDHA GSTO1 EGFL7 ADRM1 BNIP3 PPDPF NTS PHLDA1 ALDOA TCEAL9 DDIT4 PGK1 CDC42EP2 DHCR7 STC2 RPS2 CREM CNN2 ATP5MC2 AVPI1 RPLP0 CLK3 TPI1 CLIC1 KRT18 MYL6 DEPP1 AP2S1 NFKBIA SEC61G ITPRIP PDE4B FAM162A ERO1A PRDX6 TUBB SLC2A1 DLL4 UBA1 HNRNPA1 GAPDH ANGPTL4 RPS3 NINJ1 SLC3A2 TNFRSF10B
Column: EMS151900-supplement-Figure_2_Source_Data.xlsx-Endothelial_stage-specific_DEG-Global_stage-specific_DEG_analyses

Genes (100): MS4A6A AKR1B1 AP2S1 CALM1 S100A16 FCN3 CMTM3 RPS7 HERPUD1 BTF3 CFL1 SLC25A6 UBB ATP5PO NACA SOCS3 ATP5F1B ACTG1 OAZ1 NPL RPL7A ITM2B HSPA5 MYL6 CAV1 PDIA6 TUBB RPL7 ACP5 RPL10A HNRNPA1 RAMP2 FEZ1 ANXA2 SERPINH1 RPL9 STAB2 CD63 ECM1 ARHGDIB STMN1 RPL15 CHCHD2 FCGRT ZFP36 MARCKSL1 MGST3 RPS3A FSCN1 SNX3 CLEC1B EMILIN1 YBX1 BEX3 HSPA8 DAB2 RPL4 CLIC1 PPIB MAGED2 DNAJA1 PPIA SLC25A3 HSPB1 CYBA GAPDH SNX2 TUBA1B TM2D2 ATP5F1A ACKR5 PFN1 AP2M1 LAMTOR1 MYDGF MANF DYNLL1 SELENOP EEF1A1 PRCP RPL29 ACTB GPX1 RDX RPS2 LYVE1 RPL5 CLDN5 CETP RACK1 CRHBP COTL1 CLTA TPT1 CALR GMFG RPS20 GNG11 OIT3 RAN
Column: EMS151900-supplement-Figure_2_Source_Data.xlsx-Endothelial_stage-specific_DEG-Unnamed_5

Genes (98): HSPA1A GOLGB1 CEMIP2 APLNR RAPGEF5 PARP14 LYVE1 PDIA6 IFITM3 FER PLK2 CTTNBP2NL RRBP1 ITGB1 BHLHE40 IL33 AKAP12 HSP90AA1 YES1 JAK1 ADD3 CSTB TMOD3 MT-ND4L FLT1 NUCLEOLIN IFI16 LIMA1 PAK2 RAB13 SLC2A3 RASSF9 PLAC8 RPS6 PDIA3 NRP2 WNT2 H3-3A CLTA SLC9A9 CALCRL EXOC5 TPT1 ETS1 CANX RPS12 APP HNRNPA3 TPR MRC1 NPC2 DDX39B SEPTIN7 MT-ND5 CALM2 TCIM DNASE1L3 PLPP3 RELN IL6ST CALR RAMP2 FAM167B DDX17 HSPD1 PRRC2C MORF4L1 FCGRT HNRNPU RPL28 HSP90AB1 OSBPL8 VPS13C BCLAF1 FCHSD2 CCNL1 TPM4 HSPA5 HSP90B1 ITSN1 MARCHF7 HNRNPA2B1 DAB2 RPL30 GOLGA4 IFITM2 RPS26 NID1 TAX1BP1 H1-3 RBM39 TXNIP H1-4 KDR JUN ATRX SF3B1 PPFIBP1
Column: EMS151900-supplement-Figure_2_Source_Data.xlsx-Endothelial_stage-specific_DEG-Unnamed_10

Genes (97): MGP AZGP1 LIFR ORM2 PALMD LRATD2 TMT1A PTGS1 NTN4 CYP2E1 TAGLN HLA-DRB5 MAOA FGG CPE HTRA1 CLEC4G COL8A1 BMX PLSCR4 CCN2 PTGIS ANXA1 HP GPX3 PLAC9 CYP2C8 APOC3 NNMT FOXC1 FAM107A SC5D CFI ADH1B IFITM1 INMT COX7A1 ITIH3 GALNT15 SOX18 TMTC1 AQP1 PRSS23 ANPEP DHRS3 RUNX1T1 TFF3 GPM6A ADIRF RAB11FIP1 CD74 CP CDC42EP5 YBX3 MT-ND4L GAS6 CD9 SAA1 HPX SRGN RAMP3 CES1 NUPR1 MAT1A CLU SPARCL1 VIM FGB MT-ND6 SPRY1 CRIM1 MATN2 C1QTNF1 IGFBP7 SLCO2A1 C7 RNASE1 ADGRG6 MPZL2 PLCXD3 CRP PLPP1 BMP4 ORM1 ZBTB7A VWF C3 ALPL NICOL1 IFI27 CARD16 RBMS3 KLF9 IL1R1 FGL1 SAA2 FGA
Column: EMS151900-supplement-Figure_2_Source_Data.xlsx-Endothelial_stage-specific_DEG-Unnamed_15

Genes (57): MTFP1 TNFAIP3 TMEM158 TRIB3 LITAF STC2 SERPINE1 THBS1 ERO1A GJA1 TIPARP NPAS2 SLC16A3 DGCR6 NDRG1 STC1 RDH13 MIX23 VEGFA TNFRSF10B GLCE SLC16A6 ANGPTL4 N4BP3 AK4 XRRA1 SAMSN1 INHBB MAG HEY1 CCN1 SLC2A14 TNFRSF1B RORA ARG2 MADCAM1 RELT ANKRD37 PDE4B SLC2A1 PFKFB3 MIMS1 HIC1 DLL1 FAM162A ARHGEF3 CD24 EDNRB FOSL2 HK2 ACKR3 ELL SHB AVPI1 NET1 CNN2 PPARD
Column: EMS151900-supplement-Figure_2_Source_Data.xlsx-Endothelial_pairwise_DEG-Local_pairwise_DEG_analyses

Genes (141): FDX1 FILIP1 TBC1D7 WIPI2 GCLM ATP5F1D HLA-DRB1 MIS12 NTN4 NDN RCN2 UTP3 ERAP2 DERA KCNC4 MAGEH1 DDX3Y LAMP1 TM7SF3 VANGL1 LBH SIRAL2 AGGF1 P3H2 DEXI PDCD2 TBXA2R PPID FAM110A BACE2 LRATD1 SMAD9 RSBN1L DHRS4 CXADR RPS4Y1 FCGR2B RAB4A THSD1 ZNF106 CEBPD BLOC1S4 GAP43 SRM PCDH17 GIMAP7 TNFSF10 GAS1 SEMA6A GIMAP6 CTNNBIP1 EEIG1 GLRX5 H2AX RARS2 CITED2 FLRT2 SLC9D1 NDUFAF8 HTATIP2 OLFM1 MCUR1 TPGS1 BRD9 NENF LRRC55 GPATCH2 LYL1 CCND1 ACKR5 RARG ADAMTS1 SGMS1 YWHAH MSRA KRT10 CYREN NR2F6 GPAA1 DOLK TTC3 RAB5IF CPNE2 CD47 TSR3 KAZN IGFBP7 IL16 TLNRD1 RAMP3 PSPC1 SUMF1 PBX1 AKR1C3 B3GNT2 FAM110B MTHFS ZNF608 BMP2 ANTKMT RBM14 FAM43A INKA1 ARL6IP5 SRGAP2B MLEC CHCHD10 HLA-DQB1 STUB1 IL10RB ARHGEF15 HECW2 GIMAP8 RALGAPA2 GET1 TRIM2 METTL21A RFLNB NRG1 LRRC4 MTRES1 TGS1 PPP1R10 HRAS TRIM47 TMEM204 DIXDC1 THUMPD1 C11orf96 ODC1 ZNF503 MEIS2 PXMP2 EBPL MGME1 EIF1AY FAM174B UBE2J1 NPDC1 CEBPB PTMS
Column: EMS151900-supplement-Figure_2_Source_Data.xlsx-Endothelial_pairwise_DEG-Unnamed_6

Genes (83): MCM5 USP18 ZWINT HMGA2 TRAF4 GAS1 CENPM APOE FDXR GSN CLTB EBPL RNF24 CR1L TOMM40 LYL1 GHDC EVA1B IGFBP3 ARID3A DIPK2B ODC1 PXMP2 TMEM98 GPC6 CXCL10 MYZAP RGS2 HRAS FOSB BAALC FRZB PUDP SERPINE2 CCL2 HNRNPA1L2 GGH NDN TRIB1 ACAT2 SLC25A25 MMP24OS LRATD1 EMILIN1 CXCL2 KRT18 MDFI PHGDH EDN1 UBTD1 AFP CITED2 CLEC11A CHCHD10 RRM2 DLK1 PLK3 SKAP1 NENF F2RL2 CDC20 MCM7 CMTM8 HAPLN1 ANTKMT RFPL1 TFPI2 BIK CHST7 GAP43 DAP TYMS NPR3 PDCD2 FAM43A ATP5F1D COLEC12 SOX17 GAS2L1 TSR3 COQ2 BEX1 REPIN1
Column: EMS151900-supplement-Figure_2_Source_Data.xlsx-Endothelial_pairwise_DEG-Unnamed_12

Genes (121): FER ADAMTS5 SENP7 ITCH VPS13C H1-3 BLTP1 GIMAP5 PTPN11 MAG SAMD9L APBB2 MT-ND4L TJP2 JAM2 RAMP3 NDRG1 DOCK1 LHX6 PLAC8 RNF19A LRRN2 MT-ATP8 TIPARP CLEC4G CYP26B1 HSPA12B SKIL FGL2 ZNF43 SCN9A PREX2 SLK AKAP11 PLCB1 PHF3 RAB3C CRYBG3 TSHZ2 SPEN FCHO2 IFITM1 ENDOD1 HEG1 MTMR6 C18orf32 SOS1 MYSM1 SYNE2 AHR EHBP1 PGM5 TNXB NEDD4 PRSS23 ZNF91 DDX39B VPS13A RASSF9 FCHSD2 SETD2 ANKRD50 DDR2 CD2AP GABARAP HLTF LYPD2 IFI27 FNBP1L PIBF1 YES1 DLL1 SULT1C2 CHM SMARCAD1 CELF4 SLC8A1 RSPO3 MME WASHC2C CLEC3B ARFGEF1 RESF1 PTPRG CPE RALGAPA1 R3HDM1 UBE2V1 LGALS9 NPTN WNT2 TUT7 COL5A1 RASA4 CTTNBP2NL ZBTB21 LTN1 ZNF708 CALCRL HLA-DQA1 KLF8 FBN1 IL1R1 PARP14 LTC4S MORC3 SHANK3 CCNT2 APC S100P ZNFX1 EVA1C PRKAA2 IL13RA2 H1-4 CALML4 ACKR3 SLC16A9 MEF2A AQP3 WDR36
Column: EMS151900-supplement-Figure_2_Source_Data.xlsx-Endothelial_pairwise_DEG-Unnamed_18

Paper: PMC7617064 (part 8 of 20)
